Paper: PMC9587624
Gene lists read by software from the paper's tables and supplementary files (Rummagene). Names were converted to human gene symbols, whatever the organism studied; row order is not kept.

Column: 13567_2022_Article_1108.nxml--Gene_name
Caption: real-time PCR (RT‒qPCR). The primer sequences for each detected gene are shown in Table **1**  Primers of the detected genesGAPDHIL-1βTNF-αTGF-βIL-10ZO-1ZO-2CLDN-3OccludinTLR1TLR2TLR4TLR5MUC-1MUC-2
Genes (9): TLR2, TLR4, MUC2, GAPDH, TJP1, TLR5, MUC1, TLR1, IL10
